Paper: PMC11205897
Source: Rummagene, which extracts columns of genes from supplementary tables. Genes are given as human symbols even where the study used another organism, and not in the table's order.

Column: sgab049_suppl_Supplementary_Table_S1.docx-0-SAMPLE; sgab049_suppl_Supplementary_Table_S3.docx-0-Sample; sgab049_suppl_Supplementary_Table_S3.docx-1-Sample; sgab049_suppl_Supplementary_Table_S3.docx-2-Sample; sgab049_suppl_Supplementary_Table_S3.docx-3-Sample; and 3 more
Genes (18): FAU, PSMD1, RPS13, RPS15, RPS16, RPS17, RPS18, RPS19, RPS20, RPS21, RPS23, RPS24, RPS25, RPS26, RPS27, RPS28, RPS29, RPS5
